Gene lists read by software from the paper's tables and supplementary files (Rummagene). Names were converted to human gene symbols, whatever the organism studied; row order is not kept.

Genes (1559): A4GALT, ABCA2, ABCA7, ABCB1, ABCC10, ABCC3, ABCD3, ABCG2, ABI3BP, ABLIM3, ABR, ABT1, ACAD11, ACADSB, ACAP2, ACBD6, ACER3, ACKR3, ACOX3, ACP1, ACSM3, ACVRL1, ADAM23, ADAMTS1, ADAMTS10, ADAMTS4, ADAMTS7, ADAMTS9, ADAMTSL4, ADCY4, ADCY7, ADGRA3, ADGRG1, ADGRL2, ADH5, ADIRF, ADM, ADM2, ADNP2, ADPRH, ADRB1, ADRB2, AEBP1, AEN, AHCYL2, AHNAK2, AHRR, AIDA, AJM1, ALDH18A1, ALDH1A3, ALDH1L1, ALDH3A1, ALDOC, ALKBH3, ALPL, AMIGO2, ANK1, ANKRD13B, ANKRD33B, ANKRD37, ANO2, ANO4, ANO8, ANPEP, ANXA11, AP1G2, AP1S2, AP3S2, APBA1, APLP2, APOD, APOL2, APOL4, APOLD1, APOO, APPL2, ARF6, ARFGAP2, ARFGEF3, ARFIP2, ARG2, ARHGAP23, ARHGAP27, ARHGAP28, ARHGAP29, ARHGAP4, ARHGDIB, ARHGEF10, ARHGEF10L, ARHGEF15, ARHGEF2, ARHGEF5, ARID5A, ARL10, ARL15, ARL16, ARL4D, ARL6IP1, ARMC7, ARMC9, ARRDC1, ARSD, ASAP2, ASNS, ASPDH, ATG16L2, ATG9B, ATOH8, ATOSA, ATOSB, ATP13A2, ATP1A1, ATP2B4, ATP5PO, ATP6V1A, ATP6V1B2, ATP8B2, ATP9B, ATRNL1, ATXN7L3B, AVPR2, AXIN2, B3GALT5, B3GNT2, B3GNT7, B3GNT8, BACH1, BASP1, BAX, BCAR3, BCL10, BCL2L11, BCL3, BCL9L, BCORL1, BID, BLCAP, BMP2K, BNIP2, BNIP3, BRI3, BRMS1, BTF3, BTF3L4, BTG2, BTN2A1, BUD23, C12orf75, C14orf132, C16orf86, C18orf21, C18orf54, C1QTNF6, C1orf115, C1orf21, C1orf52, C1orf74, C2CD4C, C3AR1, C5, C5orf24, C6orf132, C8G, CACHD1, CACNB3, CACNG8, CALHM2, CALML4, CAMKK1, CAMSAP1, CAND2, CAPN11, CAPN5, CAPRIN2, CAPZB, CARD10, CARD19, CARMIL2, CASP6, CASTOR1, CAVIN3, CBLN3, CCDC184, CCDC25, CCDC3, CCDC69, CCDC85A, CCDC9B, CCIN, CCL21, CCM2L, CCN1, CCN2, CCNJ, CCNJL, CCNYL1, CCT7, CCT8, CD163L1, CD177, CD27, CD274, CD276, CD58, CD59, CDC123, CDC42BPB, CDC42EP2, CDC42EP4, CDCP2, CDH11, CDH2, CDK17, CDKN1B, CDR2, CDR2L, CEP126, CEP164, CERK, CFAP161, CFAP20, CFLAR, CH25H, CHD5, CHD9, CHIC2, CHMP4B, CHRD, CHRNA3, CHST1, CHST12, CHST3, CIMIP2B, CIRBP, CISD1, CITED2, CKB, CLCF1, CLDN15, CLDN16, CLEC14A, CLEC1A, CLEC2B, CLEC3B, CLIC2, CLIC3, CMC2, CMIP, CMKLR1, CMKLR2, CMTM8, CNN2, CNOT12, CNR1, COA1, COL13A1, COL23A1, COL8A2, COLEC10, COX11, COX4I1, COX7B, COX7C, CPA3, CPE, CPLANE1, CPLX1, CPNE8, CPSF3, CPSF6, CPXM2, CRACDL, CRACR2B, CREB3, CRIP1, CRIP2, CRISPLD1, CRISPLD2, CRK, CRLF1, CRP, CRTAC1, CRYAB, CSPG5, CTCF, CTDSP1, CTHRC1, CTPS1, CTSK, CTSS, CTTN, CWC15, CXCR4, CYBC1, CYBRD1, CYP1A1, CYP1B1, CYP27C1, CYRIB, CYTH3, CYTL1, DAAM1, DAP3, DAPK1, DAPK2, DAPK3, DARS1, DCAF13, DCAF16, DCP2, DCUN1D5, DDAH2, DDI2, DDIT4, DDX1, DDX10, DDX18, DDX19B, DDX24, DDX28, DDX47, DEF8, DENND4B, DEPDC1B, DERA, DGKA, DHH, DHX32, DICER1, DIMT1, DIPK1A, DISP2, DKK2, DLL1, DMRTA1, DMXL1, DNAJB1, DNAJB4, DNAJC2, DNAJC8, DNASE1, DNASE1L1, DNMBP, DNTTIP2, DOCK10, DOCK4, DOCK6, DOK4, DPCD, DPF3, DPM1, DPY19L4, DPYSL2, DPYSL4, DRAXIN, DRG1, DSEL, DTX1, DUS1L, DUSP12, DUSP18, DUSP2, DUSP4, DUSP7, DYNLT1, ECD, ECE1, ECHS1, EDN1, EEF1A2, EEF1E1, EFNB1, EGR1, EHBP1L1, EHD1, EHD2, EI24, EIF2B2, EIF3B, EIF3D, EIF3H, EIF3M, EIF4A2, EIF4G1, EIF4H, EIF5B, ELFN1, ELK3, ELL2, ELMOD1, ELOC, ELP1, ELP2, EMG1, EMP3, ENC1, ENDOD1, ENO3, ENTR1, EOLA2, EPAS1, EPC1, EPGN, EPHB4, EPN2, EPS8L2, ERCC6, ERH, ERRFI1, ESAM, ESM1, ESPN, ESYT2, ETF1, ETV6, EVI5, EVL, EXOC3L2, EXOC3L4, EZH1, F2RL1, F2RL3, F3, FABP5, FAM107B, FAM111B, FAM120A, FAM124A, FAM124B, FAM149A, FAM161B, FAM162A, FAM168B, FAM20C, FAM222B, FAM78B, FAM89B, FAM91A1, FAT1, FAT3, FBXO32, FBXO34, FBXW5, FCHO2, FCN3, FERMT1, FGF18, FGF2, FGFR3, FGL2, FHDC1, FIBCD1, FILIP1, FIP1L1, FKRP, FLACC1, FLNC, FNDC4, FNIP2, FOCAD, FOXN2, FOXO1, FOXP1, FOXS1, FRMD8, FSCN1, FSTL1, FUBP1, FUNDC2, FUT1, G3BP1, GABARAPL1, GABBR1, GAD1, GAL3ST4, GALNT10, GALNT9, GAREM1, GAS2L1, GBP2, GCAT, GCH1, GCKR, GDF6, GFM1, GFOD1, GGA2, GHDC, GIMAP1, GIMAP6, GIPC3, GJA4, GJA5, GJC2, GLIPR1, GLT8D1, GLTP, GLUD1, GMFG, GNAZ, GNG4, GNL2, GNRHR, GOLGA7B, GON4L, GORASP2, GPC1, GPER1, GPR153, GPR17, GPR183, GPR68, GPR83, GPRIN3, GPX1, GPX3, GRAMD1C, GRAP, GRAPL, GRB14, GRHL1, GRIN2D, GRK3, GSDMC, GSN, GTF2A1, GTF2B, GTF3C5, GTPBP4, GUCY1B1, GXYLT2, GZMA, HABP4, HACD2, HACD4, HACL1, HAPLN1, HBEGF, HCFC2, HCN2, HCN3, HDAC3, HDAC6, HDAC8, HDHD5, HECA, HECTD2, HEG1, HELZ2, HES2, HGS, HHIPL1, HIF1A, HIP1R, HLA-A, HLA-B, HLX, HMGB1, HNRNPD, HNRNPDL, HNRNPH3, HNRNPK, HOXB5, HOXB6, HOXD1, HPCAL1, HPX, HR, HRCT1, HS3ST1, HSPA1A, HSPA1B, HSPA2, HSPA4, HSPB6, HSPG2, HTR1B, HYAL2, ID1, IDH2, IDI2, IER5, IFI44, IFI44L, IFT172, IFT25, IFT80, IGF1, IL12A, IL17RE, IL1R1, IL22RA1, IL2RB, IL3RA, ILF2, INHBA, INKA2, INPP5E, INTS3, IPPK, IRF6, IRF9, IRS1, IRS2, ISCA1, ITGA11, ITGA9, ITGB4, ITGB5, ITGB7, ITPR3, IVNS1ABP, JAG2, JAK2, JAM3, JMJD1C, JMJD4, JOSD1, JPH4, KANK3, KANSL2, KARS1, KAZALD1, KCND1, KCNJ12, KCNJ15, KCNMB4, KCNN4, KCNS1, KCTD12, KCTD15, KCTD20, KCTD21, KDM1A, KDM3A, KDR, KDSR, KHDRBS1, KIAA0513, KIAA0825, KIAA1191, KIF13A, KIF1C, KIF26A, KIT, KLC1, KLF10, KLF11, KLF15, KLF2, KLF3, KLF4, KLF9, KLHDC3, KLHL15, KLRD1, KMT5B, KRAS, KRT19, KRT81, KSR2, LAMA5, LAMB2, LANCL2, LATS2, LCN10, LCN6, LCNL1, LCP2, LCTL, LDHAL6B, LDHB, LDLR, LEMD2, LFNG, LGALS3, LHFPL2, LIMS2, LINGO1, LINGO2, LMNA, LMO7, LPCAT4, LPGAT1, LPL, LRATD2, LRIG1, LRP11, LRP4, LRRC32, LRRC4C, LRRC70, LRRC71, LRRC8C, LRRC8D, LRWD1, LSG1, LSM3, LSM7, LSS, LTAP1, LTBP3, LTBP4, LTC4S, LTV1, LUC7L, LURAP1, LXN, LYPD1, LYPD6B, LYPLA2, LYST, MAGEF1, MAGOH, MAL2, MALL, MAN1A1, MAP3K11, MAP3K5, MAP3K6, MAP3K7CL, MAP3K8, MAP4K2, MAP7D1, MAPK11, MAPKAPK2, MBD4, MBOAT1, MBOAT2, MCM9, MDGA1, MED10, MED27, MED6, MED9, MEF2A, METTL22, METTL9, MEX3A, MIX23, MLX, MMADHC, MMP10, MMP17, MMP2, MMRN2, MN1, MNT, MOB2, MOBP, MPHOSPH10, MRPL13, MRPL14, MRPL15, MRPL20, MRPL42, MRPL50, MRPL51, MRPS18C, MRPS21, MRPS9, MRTO4, MS4A6A, MSC, MSRB1, MST1R, MTARC2, MTCH2, MTCL2, MTERF4, MTG1, MTMR11, MTSS2, MTURN, MTX2, MVP, MYCBP2, MYCBPAP, MYL12A, MYL4, MYO15B, MYO1C, MYO1E, MYO6, MYO7B, MYOM3, MYORG, MYOZ3, NAA10, NAA50, NAB1, NACAD, NAGA, NAGK, NAMPT, NAPRT, NAT1, NAT9, NBPF15, NCF2, NCK2, NCKAP1, NDE1, NDFIP1, NDRG1, NDST2, NDUFA6, NDUFA7, NDUFA9, NDUFAF5, NDUFB4, NDUFB8, NDUFV2, NECAB2, NECTIN1, NECTIN2, NEK7, NELFCD, NEXN, NFATC4, NFE2L1, NFIL3, NFKBID, NFS1, NHERF2, NHSL3, NID2, NIPA1, NIPAL3, NME1, NNMT, NOG, NOL10, NOP16, NOP58, NOS3, NOSIP, NOTCH1, NOVA2, NPC1, NPDC1, NPEPPS, NPR1, NPR2, NPTXR, NPW, NRBP2, NRIP1, NSA2, NSMCE2, NTHL1, NTMT1, NUCLEOLIN, NUPR1, NUTM2A, NUTM2D, NYAP1, NYNRIN, OAF, OAZ2, OCIAD2, ODC1, OGDH, OGFRL1, OLFML2A, OLFML3, ONECUT2, ORAI1, OSBPL5, OSBPL7, OSCP1, OSER1, P2RX1, PAK1IP1, PAK4, PALLD, PALM, PALMD, PAN2, PANX2, PAPLN, PAPPA, PARL, PAWR, PAXX, PCDH1, PCDHGC3, PCGF2, PCMTD1, PDCD6IP, PDCL, PDCL3, PDE7B, PDE8B, PDGFC, PDGFRA, PDK1, PDZD4, PEAR1, PEBP1, PECAM1, PERP, PES1, PEX5, PEX6, PFDN1, PFDN4, PFKP, PGAM1, PGAP1, PGF, PGM2L1, PGM5, PHACTR2, PHF19, PHKG2, PHTF2, PHYKPL, PI16, PI4K2A, PICALM, PIEZO2, PIGC, PIGN, PIGY, PIH1D1, PIK3C2A, PIK3R3, PIM3, PINX1, PIP4P1, PITPNA, PITPNM1, PITPNM2, PITPNM3, PKD1, PKN3, PLA1A, PLAC9, PLCB3, PLCD1, PLCD3, PLD2, PLEC, PLEKHA2, PLEKHA6, PLEKHA8, PLEKHF1, PLEKHG5, PLEKHO1, PLEKHO2, PLPBP, PLPP1, PLPP3, PLRG1, PLTP, PLVAP, PLXNA1, PLXNA2, PLXNB3, PLXND1, PMCH, PMF1, PMM2, PMPCA, PNMA1, PODXL, POLE3, POLR1E, POLR2A, POLR2B, POLR2C, POLR2H, POLR2J, POLR2K, POLR3C, POLR3H, PPIA, PPIF, PPIG, PPIH, PPP1R13B, PPP1R13L, PPP1R18, PPP1R3B, PPP1R3C, PPP4R2, PRDX4, PREX1, PRICKLE3, PRKAA2, PRKACB, PRKCI, PRMT2IP, PROCR, PROKR2, PRPS1, PRPSAP1, PRR16, PRRT2, PRUNE2, PSMA2, PSMA3, PSMA5, PSMA6, PSMB1, PSMB3, PSMB7, PSMC1, PSMC3, PSMD13, PSMD14, PSMD6, PSMD7, PSMD9, PSME2, PSME4, PSTPIP1, PTCH2, PTGDS, PTGIS, PTHLH, PTPMT1, PTPN1, PTPRB, PTPRG, PTRH2, PUF60, PUM1, PUM3, PXDC1, PZP, R3HDM2, RAB10, RAB11A, RAB11FIP5, RAB32, RAB5C, RAB6A, RABL2B, RAC2, RALA, RALGAPB, RAMAC, RAMP2, RAPGEF1, RAPGEF3, RAPGEF5, RAPH1, RARG, RARS1, RASA4, RASD1, RASGRP3, RASIP1, RASSF2, RBCK1, RBM15B, RBM4, RBMS2, RCAN3, RECK, REM1, RFPL4A, RFTN1, RFX1, RGCC, RGL1, RGL2, RGL3, RGS2, RGS4, RHBDD1, RHBDF1, RHOA, RHOBTB1, RHOJ, RIPK3, RIPOR1, RNASE1, RNASEH1, RND3, RNF125, RNF213, RNF220, RNF25, RNF7, RNPEPL1, ROCK2, RP1, RPL10, RPL10A, RPL11, RPL13A, RPL14, RPL18, RPL19, RPL21, RPL22, RPL23, RPL23A, RPL24, RPL26, RPL26L1, RPL27, RPL29, RPL30, RPL34, RPL35, RPL35A, RPL36AL, RPL37, RPL37A, RPL38, RPL39, RPL5, RPL7, RPL7A, RPLP0, RPS10, RPS11, RPS13, RPS16, RPS17, RPS18, RPS20, RPS21, RPS23, RPS25, RPS26, RPS27A, RPS27L, RPS29, RPS3, RPS3A, RPS4X, RPS4Y1, RPS5, RPS6, RPS7, RPS9, RPUSD4, RRAS, RRP1, RRP7A, RSL1D1, RSRP1, RTCB, RTF1, RTN4RL1, RUNX1, RUSC1, RWDD2A, RXFP1, RXRA, RXRB, S100A10, S100A13, S100A16, S100P, S1PR1, S1PR4, SALL3, SAMD1, SAMD11, SAMD14, SAMD9, SAMD9L, SANBR, SAP30L, SARNP, SAT1, SCAMP1, SCAND1, SCN1B, SCUBE1, SCUBE3, SCX, SDAD1, SDC3, SDHAF2, SEC22B, SEL1L3, SELENON, SELP, SEMA3F, SEMA4B, SEMA5A, SENP2, SERPINB2, SERPINB9, SERPINE2, SERPINH1, SF3A1, SF3B2, SF3B5, SF3B6, SFXN2, SFXN3, SGMS1, SGMS2, SGSH, SGSM1, SH3BGRL2, SH3BGRL3, SH3BP2, SH3PXD2A, SHANK3, SHE, SHKBP1, SHLD2, SHROOM3, SHROOM4, SIAE, SIGLEC16, SIK1, SIN3B, SINHCAF, SIPA1, SIRAL2, SKI, SLC10A3, SLC11A1, SLC12A9, SLC15A2, SLC16A2, SLC16A3, SLC16A5, SLC16A6, SLC17A7, SLC19A2, SLC23A2, SLC25A32, SLC25A33, SLC25A38, SLC26A11, SLC26A2, SLC26A9, SLC2A1, SLC2A3, SLC30A4, SLC30A7, SLC35E3, SLC35E4, SLC35F5, SLC35F6, SLC37A2, SLC37A3, SLC39A10, SLC39A3, SLC41A3, SLC44A2, SLC45A3, SLC48A1, SLC5A10, SLC6A8, SLC7A7, SLC7A8, SLC8B1, SLC9B2, SLCO2A1, SLCO4A1, SLIRP, SLIT3, SLK, SMAD1, SMAD6, SMAD7, SMAP2, SMARCC1, SMARCE1, SMIM43, SMS, SNAP91, SNAPC4, SNCAIP, SNRK, SNRNP40, SNRPC, SNRPD1, SNRPD2, SNRPE, SNRPG, SNTB1, SNTB2, SNX2, SNX24, SNX8, SNX9, SOAT1, SOCS1, SOCS3, SOD2, SORBS2, SORD, SOS1, SOST, SOX13, SOX18, SOX4, SP140L, SP6, SPATA13, SPEG, SPHK1, SPOCD1, SPRED3, SPTAN1, SPTBN5, SPTLC2, SRL, SRP19, SRP54, SS18, SS18L2, SSB, SSBP1, SSPN, ST3GAL2, ST6GALNAC1, ST6GALNAC4, ST8SIA6, STAG2, STARD4, STING1, STK17B, STK24, STMN3, STOML2, STON1, STPG1, STRAP, STX6, SULF1, SULT1B1, SULT1E1, SUOX, SUPT4H1, SYNC, SYNE3, SYNGAP1, SYNPO, SYT5, TADA3, TAF1C, TAGLN, TAMALIN, TATDN1, TBC1D1, TBC1D15, TBC1D2, TBC1D3F, TBCA, TBX18, TCERG1, TCF4, TCTA, TDG, TDRD10, TEAD2, TECPR1, TEK, TENT5C, TES, TF, TFB2M, TGFA, TGFBR1, TGFBR2, THAP10, THBD, THEM6, THSD1, TICAM1, TIMM10, TIMM22, TIMM23, TIMM8B, TIMP1, TINAGL1, TLE2, TLL1, TLNRD1, TLX1, TMBIM1, TMC7, TMEM126A, TMEM131, TMEM151A, TMEM184B, TMEM38A, TMEM54, TMEM69, TMEM8B, TMOD1, TMSB15B, TMSB4X, TMTC1, TMX3, TNFAIP1, TNFRSF10A, TNFRSF12A, TNFRSF21, TNFRSF25, TNFSF15, TNFSF4, TNRC18, TNS1, TNS2, TNS4, TOB2, TOMM20, TOMM6, TOR1A, TOR4A, TP53BP2, TP53RK, TPM1, TPP2, TRABD2A, TRAF3IP3, TRAF6, TRAK1, TRAPPC3L, TREH, TRIAP1, TRIM17, TRIM2, TRIM25, TRIM38, TRIM47, TRIM56, TRIM58, TRIM65, TRIM7, TRIOBP, TRIT1, TRMT1, TRMT11, TRMT1L, TRNP1, TRPC1, TSC22D3, TSKU, TSPAN11, TSPAN3, TSPYL4, TSR1, TSR2, TTC14, TTC32, TTYH3, TUBA1A, TUBGCP5, TXNDC17, TXNIP, TXNL1, TYRO3, UBA2, UBAP2L, UBE2A, UBE2F, UBE3B, UBN1, UCHL3, UCK2, UGCG, UGP2, UGT2A1, UHRF2, UNC13A, UNC13D, UNC5B, UQCR10, UQCRFS1, USHBP1, USP13, USP18, USP31, USP33, USP35, USP39, USP4, USP53, USP7, UTP11, UTP3, VANGL1, VASN, VGLL3, VIPR1, VMP1, VOPP1, VPS36, VPS37C, VPS72, VSTM2L, WDFY2, WDR43, WDR45B, WDR75, WDR81, WWC3, XKR8, XPR1, XRCC5, YAE1, YJU2, YPEL2, YRDC, YWHAH, ZBTB24, ZBTB46, ZBTB7A, ZBTB8A, ZC3H7A, ZCRB1, ZDHHC17, ZDHHC20, ZDHHC3, ZFP36L2, ZFTA, ZFYVE28, ZMAT1, ZMIZ1, ZMYM1, ZMYND19, ZNF146, ZNF185, ZNF207, ZNF263, ZNF266, ZNF267, ZNF274, ZNF280D, ZNF3, ZNF366, ZNF449, ZNF467, ZNF469, ZNF480, ZNF544, ZNF589, ZNF605, ZNF608, ZNF618, ZNF670, ZNF682, ZNF704, ZNF71, ZNF778, ZNF785, ZNF862, ZNFX1, ZNHIT3, ZNHIT6, ZNRF1, ZSCAN2
Column: 13023_2025_3784_MOESM2_ESM.xlsx-S2-Supplementary_Table_2_1645_DEGs_from_transcriptomic_profiles_of_HUVEC_under_varying_shear_stress_conditions

Genes (1680): ABCA1, ABCB6, ABCC1, ABCC8, ABCG1, ABHD5, ABL1, ACAA1, ACADS, ACAN, ACD, ACE, ACE2, ACHE, ACKR3, ACP1, ACTA1, ACTA2, ACTC1, ACTG1, ACTN1, ACTN3, ACTN4, ACTR2, ACTR3, ACVR1, ADA, ADAM10, ADAM15, ADAM17, ADAM23, ADAM9, ADAMTS1, ADAMTS13, ADAMTS5, ADAMTSL1, ADCK2, ADCY10, ADCY2, ADD1, ADD2, ADGRE5, ADGRG1, ADGRV1, ADIPOQ, ADM, ADRA2A, ADRB1, ADRB2, AFAP1, AGER, AGL, AGPAT1, AGT, AGTR1, AHCYL1, AHDC1, AHR, AHSP, AIDA, AIFM1, AKT1, AKT2, AKT3, ALB, ALDH16A1, ALDH9A1, ALDOC, ALMS1, ALOX15, ALOX5, ALPP, AMBP, ANAPC7, ANGPT2, ANGPTL2, ANK1, ANK2, ANK3, ANKRD46, ANO1, ANP32A, ANPEP, ANXA1, ANXA2, ANXA5, ANXA6, AOC3, APBA2, APC, APEX1, APLNR, APOA1, APOA2, APOB, APOC1, APOC2, APOC3, APOE, APOH, APP, AQP1, AQP3, AQP5, ARAF, ARB2A, ARF1, ARHGAP12, ARHGAP18, ARHGAP19, ARHGAP22, ARHGAP24, ARHGAP45, ARL3, ARPC1B, ARRB1, ARRB2, ASB1, ASGR2, ASIC2, ASL, ASPHD1, ASS1, ATF2, ATG13, ATL1, ATOH8, ATP2A2, ATP2B1, ATP5F1B, ATP5F1E, ATP5MF, ATP5PF, ATP8A1, ATPAF2, ATXN2L, AUTS2, AXL, AZIN1, B2M, B3GALT4, B3GAT1, B4GALT6, BAIAP3, BAX, BBS10, BBS2, BBS9, BBX, BCAM, BCAR1, BCL2, BCL2L1, BCR, BCS1L, BDKRB1, BDKRB2, BDNF, BEAN1, BEST1, BET1L, BFSP2, BGLAP, BGN, BIN1, BIRC2, BIRC3, BIRC5, BLOC1S6, BLVRB, BMP2, BMP4, BMP6, BMP7, BMPER, BMPR1B, BPGM, BRAF, BRCA1, BRCA2, BRD3, BRD4, BSCL2, BSG, BST2, BUB1B, C19orf25, C1QA, C1QBP, C1QTNF3, C1S, C2orf72, C5, C5orf15, C5orf22, C6orf120, CAAP1, CACNA1C, CACNA1H, CACTIN, CALCA, CALCRL, CALM1, CALR, CAMK2B, CAMK2G, CAMKK2, CANT1, CANX, CAPG, CAPN1, CAPN2, CAPN5, CAPNS1, CAPZA1, CARM1, CASP3, CASP8, CASP9, CAST, CAT, CAV1, CAV2, CBL, CCDC88B, CCDC88C, CCL15, CCL17, CCL19, CCL2, CCL20, CCL21, CCL22, CCL24, CCL26, CCL27, CCL28, CCL3, CCL4, CCL5, CCN1, CCN2, CCN3, CCNA2, CCNB1, CCNH, CCR1, CCR10, CCR3, CCR4, CCR5, CCR6, CCR7, CCSER2, CD14, CD151, CD209, CD248, CD28, CD34, CD36, CD40, CD40LG, CD44, CD47, CD55, CD59, CD63, CD69, CD79A, CD81, CD9, CD99, CDAN1, CDC25C, CDC42, CDC42SE2, CDH1, CDH11, CDH2, CDH5, CDIN1, CDK1, CDK20, CDK4, CDKN1A, CDKN1B, CDKN2A, CDKN2B, CDKN3, CDT1, CEACAM4, CEACAM5, CEACAM6, CEBPB, CEP250, CEP350, CEP41, CEP85L, CETP, CFH, CFHR4, CFI, CFP, CFTR, CHI3L1, CHRD, CHRM1, CHST1, CHST11, CHST2, CHST4, CHST6, CHUK, CIITA, CITED2, CKAP4, CLCA1, CLCN4, CLDN5, CLEC12A, CLEC14A, CLEC1B, CLEC4A, CLU, COCH, COG7, COL12A1, COL17A1, COL1A1, COL1A2, COL2A1, COL3A1, COL5A1, COL7A1, COL8A2, COMP, COQ8B, COX11, COX4I1, COX5A, CP, CPD, CPQ, CR1, CREB3, CREB3L1, CRP, CRYAB, CS, CSDE1, CSF2, CSF3, CSK, CSN1S1, CSN2, CSN3, CSNK1G2, CSNK2A1, CSRNP2, CSRP3, CTH, CTNNA1, CTNNB1, CTNND1, CTNND2, CTSB, CTSK, CTSL, CTSV, CTTN, CUL3, CX3CL1, CX3CR1, CXCL1, CXCL10, CXCL11, CXCL12, CXCL13, CXCL16, CXCL2, CXCL8, CXCL9, CXCR1, CXCR2, CXCR3, CXCR4, CXCR6, CYBA, CYBB, CYCS, CYP1A1, CYP1A2, CYP1B1, CYP2B6, CYP2C19, CYP2C9, CYP2E1, CYP51A1, CYSLTR1, CYSLTR2, CYTH1, DAO, DAPK1, DBNL, DBP, DCAF12, DCLK1, DCN, DDAH2, DDX17, DDX20, DERL1, DES, DHCR7, DHH, DHPS, DHX29, DHX57, DIAPH1, DICER1, DIO2, DIS3, DIXDC1, DKK3, DLGAP3, DLL4, DMD, DMTF1, DNAH8, DNAJB9, DNAJC11, DNASE1, DNM1, DNMT1, DOCK1, DOCK2, DOK1, DOK7, DSC2, DSG1, DSG2, DSG3, DSP, DSPP, DST, DTNB, DUSP1, DUSP19, DUSP2, DUSP5, DVL2, DYNLL1, E2F1, ECE1, ECE2, ECPAS, ECSCR, EDEM2, EDN1, EDN3, EDNRB, EEF1A1, EEFSEC, EFNA1, EFNB2, EGF, EGFR, EGR1, EHD1, EI24, EIF2AK3, EIF2B2, EIF4A1, ELANE, ELAVL1, ELK1, ELN, ELOA, ELOVL5, EMCN, EMD, EML1, EML4, ENDOD1, ENG, ENO1, ENPP1, ENTPD1, ENTPD2, ENTREP3, EP300, EPAS1, EPB41, EPB41L2, EPB42, EPHA2, EPHA3, EPHB4, EPHX1, EPN1, EPS15, ERBB4, ERCC2, ERI3, ERLEC1, ESR1, ETS1, ETS2, ETV1, EVA1A, EVL, EXOC3, EXPH5, EXT1, EXT2, EYA2, EYS, EZH2, EZR, F10, F11, F11R, F12, F2, F2R, F2RL1, F2RL2, F3, F5, F7, F8, F9, FADS1, FAM107A, FAM110B, FAM120A, FAM135B, FAM20C, FAM216A, FAM219A, FAS, FASLG, FBLN5, FBN1, FBXL5, FBXO21, FCGR1A, FCGR2A, FCGR2B, FCGR3A, FCRL6, FER, FERMT2, FERMT3, FGA, FGB, FGF1, FGF2, FGFR1, FGFR3, FGFR4, FGG, FLAD1, FLG, FLNA, FLNB, FLNC, FLT1, FLT4, FN1, FOS, FOSL1, FOSL2, FOXC2, FOXJ2, FOXO1, FOXO3, FOXP3, FPR1, FRMD7, FRRS1L, FSCN1, FST, FTH1, FTO, FTSJ1, FUT3, FUT4, FUT7, FUT8, FUT9, FYN, FZD4, FZR1, G3BP2, GAB1, GADD45A, GAL, GALK1, GALNS, GAPDH, GATA1, GATA5, GC, GCA, GCH1, GCHFR, GCLM, GCNT1, GDF15, GFAP, GFPT1, GFUS, GHITM, GJA1, GJA4, GJA5, GJB2, GJC1, GLP1R, GLRX, GLS2, GLUD1, GLUD2, GNA11, GNA13, GNAI1, GNAQ, GNB1, GNB3, GNB5, GNPAT, GOT1, GP1BA, GP1BB, GP5, GP6, GP9, GPC1, GPC4, GPD2, GPER1, GPHN, GPI, GPR12, GPR3, GPR6, GPR68, GPRC6A, GPSM2, GPT, GPX1, GRB2, GRM5, GRN, GRP, GRPEL1, GRPR, GSDME, GSK3B, GSR, GTF3A, GTF3C2, GTF3C5, GYPA, GYPB, GYPC, GZMB, H1-5, H4C16, HACD2, HAS1, HAS2, HAS3, HAT1, HBA1, HBA2, HBB, HBEGF, HBG2, HCAR1, HDAC1, HDAC2, HDAC3, HDAC4, HDAC5, HDAC6, HDAC7, HECTD2, HELLS, HERC1, HERPUD1, HGF, HIF1A, HIPK2, HLA-A, HLA-B, HLA-DRB1, HMCES, HMCN1, HMGB1, HMGCR, HMGCS1, HMOX1, HNF4A, HNRNPD, HNRNPH3, HNRNPL, HOXA5, HOXB9, HP, HPSE, HPX, HRAS, HSD11B2, HSD17B13, HSF1, HSP90AA1, HSP90AB1, HSPA4, HSPA5, HSPA8, HSPB1, HSPD1, HSPG2, HTATIP2, HTR3A, HTR6, HTRA1, HTRA2, HYAL2, IBSP, ICAM1, ICAM2, ICAM3, ICAM4, ID1, IDI1, IFNA1, IFNG, IFT20, IFT74, IGF1, IGF2, IGFBP1, IGFBP3, IGFBP5, IGHMBP2, IGSF8, IK, IKBKB, IKBKE, IL10, IL11, IL15RA, IL18, IL18R1, IL1A, IL1B, IL1R1, IL1R2, IL1RAPL2, IL2, IL3, IL34, IL4, IL4I1, IL5, IL6, IL6R, IL9, ILF3, ILK, ILRUN, IMP4, INPP5D, INS, INSR, IP6K2, IPMK, IPO9, IQCB1, IQGAP1, IQSEC1, IRF1, IRS1, IRS2, ISCA1, ITFG2, ITGA1, ITGA2, ITGA2B, ITGA3, ITGA4, ITGA5, ITGA6, ITGAL, ITGAM, ITGAV, ITGAX, ITGB1, ITGB1BP1, ITGB2, ITGB3, ITGB4, ITGB7, ITIH2, ITPK1, ITPKA, ITPKB, ITPKC, ITSN2, IVD, IVL, JAG1, JAK2, JAM2, JAM3, JCAD, JMJD1C, JTB, JUN, JUP, KANK1, KANK3, KAT2A, KAT2B, KATNB1, KAZN, KCMF1, KCNAB1, KCNH2, KCNJ2, KCNK10, KCNK18, KCNK2, KCNK4, KCNMA1, KCNMB1, KCNN1, KCNN3, KCNN4, KCTD12, KCTD2, KDM4B, KDM5A, KDM5B, KDR, KEAP1, KIAA0513, KIF1A, KITLG, KLF15, KLF2, KLF3, KLF4, KLF6, KLHL24, KLK1, KLRG1, KNG1, KPNA1, KPNA4, KRT1, KRT10, KRT14, KRT15, KRT16, KRT17, KRT18, KRT19, KRT2, KRT23, KRT5, KRT6A, KRT6B, KRT8, KRT9, LACTB, LALBA, LAMA3, LAMA4, LAMB1, LAMB2, LAMC1, LAMP1, LANCL2, LARP4, LCAT, LCP2, LDAF1, LDLR, LELP1, LEP, LGALS3, LGALS3BP, LGALS8, LIMA1, LIMK1, LIMK2, LIMS2, LIPG, LMNA, LMNB1, LMOD1, LORICRIN, LOX, LOXL2, LPAR1, LPAR3, LPCAT1, LPCAT4, LPP, LRP1, LRP10, LRP5, LRP8, LRPAP1, LRPPRC, LRRC8D, LSM4, LTF, LY6E, LY9, LYN, LYPLA1, LZTR1, MACIR, MADCAM1, MAG, MAGI1, MALT1, MAP1A, MAP1B, MAP2, MAP2K1, MAP2K4, MAP2K5, MAP2K7, MAP3K1, MAP3K3, MAP3K5, MAP3K8, MAP4, MAP7D1, MAPK1, MAPK10, MAPK14, MAPK3, MAPK7, MAPK8, MAPK8IP1, MAPK8IP2, MAPK9, MAPKAPK2, MAPT, MARCHF2, MARCHF4, MARCKSL1, MASP1, MATN1, MATR3, MBOAT2, MBOAT7, MBP, MCAM, MCM7, MDM2, MEAF6, MED12L, MED14, MEF2A, MEF2C, MEFV, MEOX1, MERTK, MET, MFN1, MGAT2, MGAT5, MGLL, MGP, MICAL2, MIEF1, MIF, MINPP1, MITF, MKI67, MLF2, MMADHC, MMP1, MMP12, MMP13, MMP14, MMP16, MMP2, MMP3, MMP7, MMP9, MMRN1, MMS19, MORF4L1, MPL, MPO, MRPL4, MRPS21, MRS2, MSBP1, MSH2, MSR1, MST1, MTMR14, MTMR9, MTOR, MTSS1, MUC1, MUC16, MUC4, MUC5AC, MUC5B, MYBPC3, MYC, MYDGF, MYH9, MYL2, MYLK, MYO7A, MYOCD, MYOZ2, MYRIP, NADK, NAGPA, NAMPT, NAPG, NARS1, NBPF12, NBPF14, NCAPD3, NCF1, NCK1, NDP, NDRG4, NDUFS4, NECAB2, NEDD4L, NEK8, NELFA, NES, NEU1, NEU2, NF1, NFASC, NFATC1, NFATC2, NFE2L2, NFKB1, NFKBIA, NHP2, NIPA2, NIPAL3, NIPAL4, NLN, NLRP1, NLRP12, NME2, NMT1, NODAL, NOG, NOS1, NOS2, NOS3, NOSIP, NOSTRIN, NOTCH1, NOTCH4, NOX1, NOX4, NOX5, NPPA, NPPB, NPPC, NPR3, NPY, NQO1, NR1H3, NR1I2, NR3C1, NR3C2, NR4A1, NR4A2, NR4A3, NRP2, NSMCE4A, NT5DC2, NT5E, NTAN1, NTRK3, NUCLEOLIN, NUDT10, NUDT11, NUDT3, NUP133, OBSL1, ODF1, ODF2, OGG1, OGT, OLFM1, OLR1, OPCML, OPHN1, OPTC, OPTN, OR4D2, ORAI1, OSBPL11, OSGEP, OSM, OTULINL, OXA1L, P2RX1, P2RX4, P2RX7, P2RY1, P2RY11, P2RY12, P2RY2, P2RY6, P4HB, PACSIN2, PAH, PAK1, PAK3, PALLD, PALS1, PAM, PANX1, PARD6A, PARP1, PARVA, PASK, PCDH15, PCNA, PCSK1, PCSK9, PDCD4, PDE12, PDE4D, PDE5A, PDGFA, PDGFB, PDHX, PDIA3, PDIA6, PDLIM3, PDLIM7, PDPN, PDZD7, PECAM1, PEG10, PEX1, PF4, PFKFB3, PGAM1, PGF, PGK1, PHACTR1, PHB1, PHF10, PHF3, PHPT1, PI16, PI4K2A, PIEZO1, PIEZO2, PIK3C2A, PIK3C3, PIK3CA, PIK3CB, PIK3CG, PIK3R1, PIK3R3, PISD, PIWIL2, PKD1, PKD2, PKHD1, PKLR, PKM, PKN1, PKN2, PKP2, PLA2G4A, PLA2G6, PLA2G7, PLAT, PLAU, PLAUR, PLCB2, PLCB4, PLCG2, PLEC, PLG, PLK4, PLN, PLPP3, PLPPR5, PLTP, PLXNC1, PNPLA2, PODXL, PODXL2, POGK, POLE3, POLN, POLR1D, POLR2B, POLR2L, POMGNT2, PON2, POR, POU2F1, PPARA, PPARD, PPARG, PPARGC1A, PPBP, PPIG, PPIP5K1, PPIP5K2, PPP1R11, PPP1R12A, PPP1R14C, PPP4R1, PRDM2, PRG4, PRKAA1, PRKAA2, PRKAB1, PRKAR1A, PRKCA, PRKCD, PRKCE, PRKCZ, PRKD1, PRKG2, PRMT2, PROC, PROCR, PROS1, PROX1, PRPF8, PRSS3, PSMC5, PSMF1, PTAFR, PTCH1, PTEN, PTGDS, PTGER2, PTGER3, PTGER4, PTGIR, PTGIS, PTGS1, PTGS2, PTH1R, PTK2, PTK2B, PTN, PTOV1, PTPA, PTPN11, PTPN6, PTPRB, PTPRM, PTPRU, PXN, PYGB, QKI, QRSL1, RAB11FIP3, RAB14, RAB27A, RAB27B, RAB2A, RAB4A, RAB6A, RAB7A, RAC1, RAD51, RAF1, RALYL, RAMP3, RAP1A, RAPGEF1, RAPGEF2, RAPGEF3, RARA, RARB, RARG, RASGRP1, RASGRP2, RBBP7, RCAN1, RCBTB2, RCOR1, RDH12, RECK, REEP2, REL, RELA, RETN, RFK, RFNG, RGS10, RGS3, RHAG, RHOA, RHOD, RIF1, RIMS2, RNASE1, RNF114, RNF13, RNF41, ROBO4, ROCK1, RP1, RP2, RPGRIP1, RPL4, RPS27A, RPS6KB1, RPSA, RRAGC, RUNX1T1, RUNX2, RXRA, RXRB, RXRG, S100A10, S100B, S1PR1, S1PR4, SAXO6, SCAMP1, SCAP, SCARB1, SCARF1, SCD, SCHIP1, SCN5A, SCNN1A, SCNN1B, SCNN1D, SCNN1G, SCO1, SDC4, SDCBP2, SDK1, SEC13, SEC14L1, SEC23B, SEC23IP, SECISBP2, SELE, SELENOT, SELL, SELP, SELPLG, SEMA7A, SEPTIN2, SERBP1, SERPINC1, SERPINE1, SESN1, SET, SETMAR, SEZ6L2, SF3B1, SGK1, SHANK2, SHC1, SHKBP1, SHLD2, SHOX, SIK2, SIPA1, SIRPA, SIRT1, SIRT2, SLC12A2, SLC12A5, SLC16A2, SLC1A2, SLC1A3, SLC22A2, SLC22A4, SLC25A11, SLC25A4, SLC25A6, SLC2A1, SLC38A6, SLC3A2, SLC44A2, SLC47A1, SLC47A2, SLC4A1, SLC6A3, SLC6A4, SLCO2A1, SLIT2, SLITRK2, SMAD1, SMAD2, SMAD3, SMAD4, SMAD5, SMAD6, SMAD7, SMAD9, SMPD4, SMURF1, SMYD2, SNAI1, SNAP23, SNAP91, SNCAIP, SNU13, SNX1, SNX16, SOCS5, SOD1, SOD2, SOD3, SORL1, SOS1, SOX4, SOX9, SP1, SP7, SPARC, SPATA7, SPHK1, SPINK5, SPN, SPP1, SPR, SPRED2, SPRR3, SPRYD3, SPRYD7, SPSB1, SPTA1, SPTB, SPTBN2, SQSTM1, SRC, SRD5A1, SREBF1, SREBF2, SRF, SRGN, SRP9, SRSF10, SRSF5, SSTR2, ST6GAL1, ST6GALNAC2, STAB1, STAB2, STAMBP, STAR, STAT1, STAT3, STATH, STIM1, STK11, STOM, STOML3, STX12, STX2, STX6, STX7, SUCLG2, SULT1A3, SUN2, SUOX, SUPT5H, SUPT6H, SVIL, SYK, SYNE3, SYNM, SYNPO, SYNPO2, TAFAZZIN, TAGLN2, TAPBP, TAX1BP3, TBC1D10B, TBC1D9, TBCD, TBP, TBXA2R, TBXAS1, TEK, TERT, TES, TET2, TF, TFAP2A, TFEB, TFPI, TFPI2, TGFA, TGFB1, TGFB1I1, TGFB3, TGFBR1, TGIF1, TGIF2, TGM2, TGM5, THBD, THBS1, THOP1, THPO, TIAM1, TICAM1, TIE1, TIMP1, TIMP2, TIMP3, TJP1, TLN1, TLN2, TLR2, TLR4, TLR9, TMBIM1, TMCO1, TMEM109, TMEM134, TMEM150C, TMEM268, TMEM94, TMIGD2, TMOD1, TMOD2, TMOD3, TMOD4, TMPO, TMSB4X, TNC, TNF, TNFAIP6, TNFRSF11B, TNFSF10, TNFSF11, TNKS, TOLLIP, TOM1L2, TOP3B, TP53, TP53AIP1, TP53I11, TPI1, TPMT, TPO, TPST1, TPST2, TRADD, TRAF3, TRAF4, TRAPPC3, TREM1, TREX1, TRIM26, TRPC3, TRPC4AP, TRPC6, TRPM4, TRPM7, TRPV1, TRPV4, TRPV6, TRUB2, TSC22D3, TSPAN12, TSPAN32, TTN, TTR, TUBA1A, TUBB, TUBB2B, TUG1, TXLNA, TXN, TXNDC11, TXNDC12, TXNIP, TXNRD1, TYR, UBAC1, UBC, UBE3A, UBR4, UBXN11, UBXN2B, UCP1, UGCG, UNC93B1, USF2, USH2A, USP46, USP9X, UTP18, UTS2, VAMP3, VASH1, VASP, VAV1, VCAM1, VCAN, VCL, VEGFA, VEGFB, VEGFC, VEGFD, VIM, VNN1, VPS13A, VPS13D, VPS33B, VPS35, VTA1, VTN, VWA1, VWF, WARS1, WAS, WASF2, WBP1L, WDFY3, WDR77, WHRN, WIPF2, WSB2, WWTR1, XBP1, XDH, XIAP, XK, XPR1, XRCC5, XRCC6, YAP1, YWHAH, YWHAQ, YWHAZ, ZAP70, ZBTB16, ZBTB33, ZBTB46, ZDHHC23, ZDHHC3, ZIC1, ZMIZ1, ZMPSTE24, ZNF408, ZNF410, ZNF415, ZNF691, ZNF783, ZNF804A, ZXDC, ZYX
Column: 13023_2025_3784_MOESM2_ESM.xlsx-S3-Supplementary_Table_3_1888_shear_stress-related_gene_signature_from_the_GeneCards_database

Genes (205): ACP1, ADAM23, ADAMTS1, ADM, ADRB1, ADRB2, AIDA, ALDOC, ANK1, ANPEP, ATOH8, BAX, C5, CAPN5, CCL21, CD59, CDH11, CDH2, CDKN1B, CHRD, CHST1, CITED2, CLEC14A, COL8A2, COX11, COX4I1, CREB3, CRP, CRYAB, CTSK, CTTN, CXCR4, CYP1A1, CYP1B1, DAPK1, DDAH2, DHH, DICER1, DNASE1, DUSP2, ECE1, EDN1, EGR1, EHD1, EI24, EIF2B2, ENDOD1, EPAS1, EPHB4, EVL, F2RL1, F3, FAM120A, FAM20C, FGF2, FGFR3, FLNC, FOXO1, FSCN1, GCH1, GJA4, GJA5, GLUD1, GPC1, GPR68, GPX1, GTF3C5, HBEGF, HDAC3, HDAC6, HECTD2, HIF1A, HLA-A, HLA-B, HMGB1, HNRNPD, HNRNPH3, HPX, HSPA4, HSPG2, HYAL2, ID1, IGF1, IL1R1, IRS1, IRS2, ISCA1, ITGB4, ITGB7, JAK2, JAM3, JMJD1C, KANK3, KCNN4, KCTD12, KDR, KIAA0513, KLF15, KLF2, KLF3, KLF4, KRT19, LAMB2, LANCL2, LCP2, LDLR, LGALS3, LIMS2, LMNA, LPCAT4, LRRC8D, MAP3K5, MAP3K8, MAP7D1, MAPKAPK2, MBOAT2, MEF2A, MMADHC, MMP2, MRPS21, NAMPT, NECAB2, NIPAL3, NOG, NOS3, NOSIP, NOTCH1, NUCLEOLIN, ORAI1, P2RX1, PALLD, PECAM1, PGAM1, PGF, PI16, PI4K2A, PIK3C2A, PIK3R3, PKD1, PLEC, PLTP, PODXL, POLE3, POLR2B, PPIG, PRKAA2, PROCR, PTGDS, PTGIS, PTPRB, RAB6A, RAPGEF1, RAPGEF3, RARG, RECK, RHOA, RNASE1, RP1, RPS27A, RXRA, RXRB, S100A10, S1PR1, S1PR4, SCAMP1, SELP, SHKBP1, SIPA1, SLC16A2, SLC2A1, SLC44A2, SLCO2A1, SMAD1, SMAD6, SMAD7, SNAP91, SNCAIP, SOD2, SOS1, SOX4, SPHK1, STX6, SUOX, SYNPO, TEK, TES, TF, TGFA, TGFBR1, THBD, TICAM1, TIMP1, TMBIM1, TMOD1, TMSB4X, TSC22D3, TUBA1A, TXNIP, UGCG, XPR1, XRCC5, YWHAH, ZBTB46, ZDHHC3, ZMIZ1
Column: 13023_2025_3784_MOESM2_ESM.xlsx-S4-Supplementary_Table_4_209_significant_shear_stress-related_genes

Genes (166): ACP1, ADAM23, ADAMTS1, ADM, ADRB1, ADRB2, AIDA, ALDOC, ANK1, ANPEP, ATOH8, BAX, C5, CAPN5, CD59, CDH2, CDKN1B, CITED2, COL8A2, COX11, COX4I1, CREB3, CTSK, CTTN, CXCR4, CYP1B1, DAPK1, DDAH2, DICER1, DNASE1, DUSP2, ECE1, EDN1, EGR1, EHD1, EI24, EIF2B2, ENDOD1, EPAS1, EPHB4, EVL, F2RL1, FAM120A, FAM20C, FGF2, FOXO1, FSCN1, GCH1, GJA4, GLUD1, GPC1, GPR68, GPX1, GTF3C5, HBEGF, HDAC3, HECTD2, HIF1A, HLA-A, HLA-B, HMGB1, HNRNPH3, HPX, HSPA4, HSPG2, IL1R1, IRS1, IRS2, ISCA1, ITGB4, ITGB7, JAK2, JAM3, JMJD1C, KANK3, KCNN4, KCTD12, KIAA0513, KLF2, KLF3, KLF4, LAMB2, LANCL2, LCP2, LDLR, LGALS3, LIMS2, LMNA, LPCAT4, LRRC8D, MAP3K5, MAP3K8, MAP7D1, MAPKAPK2, MBOAT2, MEF2A, MMADHC, NAMPT, NECAB2, NIPAL3, NOG, NOS3, NOSIP, NOTCH1, NUCLEOLIN, P2RX1, PALLD, PGAM1, PGF, PI16, PI4K2A, PIK3C2A, PIK3R3, PKD1, PLEC, PLTP, PODXL, POLE3, POLR2B, PPIG, PROCR, PTGDS, PTPRB, RAB6A, RAPGEF1, RAPGEF3, RARG, RECK, RNASE1, RXRA, RXRB, S100A10, S1PR1, S1PR4, SCAMP1, SELP, SHKBP1, SIPA1, SLC2A1, SLC44A2, SMAD1, SMAD6, SMAD7, SOS1, SOX4, SPHK1, STX6, SUOX, TEK, TES, TF, TGFA, TGFBR1, THBD, TICAM1, TMBIM1, TMOD1, TSC22D3, TUBA1A, UGCG, XPR1, XRCC5, YWHAH, ZBTB46, ZDHHC3, ZMIZ1
Column: 13023_2025_3784_MOESM2_ESM.xlsx-S5-Unnamed_15

Genes (167): ACP1, ADAM23, ADAMTS1, ADM, ADRB1, ADRB2, AIDA, ALDOC, ANK1, ANPEP, ATOH8, BAX, C5, CAPN5, CD59, CDH2, CDKN1B, CITED2, COL8A2, COX11, COX4I1, CREB3, CTSK, CTTN, CXCR4, CYP1B1, DAPK1, DDAH2, DICER1, DNASE1, DUSP2, ECE1, EDN1, EGR1, EHD1, EI24, EIF2B2, ENDOD1, EPAS1, EPHB4, EVL, F2RL1, FAM120A, FAM20C, FGF2, FOXO1, FSCN1, GCH1, GJA4, GLUD1, GPC1, GPR68, GPX1, GTF3C5, HBEGF, HDAC3, HECTD2, HIF1A, HLA-A, HLA-B, HMGB1, HNRNPH3, HPX, HSPA4, HSPG2, IL1R1, IRS1, IRS2, ISCA1, ITGB4, ITGB7, JAK2, JAM3, JMJD1C, KANK3, KCNN4, KCTD12, KIAA0513, KLF2, KLF3, KLF4, LAMB2, LANCL2, LCP2, LDLR, LGALS3, LIMS2, LMNA, LPCAT4, LRRC8D, MAP3K5, MAP3K8, MAP7D1, MAPKAPK2, MBOAT2, MEF2A, MMADHC, NAMPT, NECAB2, NIPAL3, NOG, NOS3, NOSIP, NOTCH1, NUCLEOLIN, P2RX1, PALLD, PGAM1, PGF, PI16, PI4K2A, PIK3C2A, PIK3R3, PKD1, PLEC, PLTP, PODXL, POLE3, POLR2B, PPIG, PROCR, PTGDS, PTPRB, RAB6A, RAPGEF1, RAPGEF3, RARG, RECK, RNASE1, RXRA, RXRB, S100A10, S1PR1, S1PR4, SCAMP1, SELP, SHKBP1, SIPA1, SLC2A1, SLC44A2, SMAD1, SMAD6, SMAD7, SOD2, SOS1, SOX4, SPHK1, STX6, SUOX, TEK, TES, TF, TGFA, TGFBR1, THBD, TICAM1, TMBIM1, TMOD1, TSC22D3, TUBA1A, UGCG, XPR1, XRCC5, YWHAH, ZBTB46, ZDHHC3, ZMIZ1
Column: 13023_2025_3784_MOESM2_ESM.xlsx-S5-Unnamed_16

Genes (12): COX4I1, CREB3, GJA4, HNRNPH3, HSPA4, KCNN4, PODXL, SPHK1, TF, TSC22D3, UGCG, ZDHHC3
Column: 13023_2025_3784_MOESM2_ESM.xlsx-S6-Supplementary_Table_6_27_significant_eQTLs_associated_with_12_shear_stress-related_genes_influencing_the_SAH_phenotype

Genes (8): COX4I1, GJA4, HSPA4, KCNN4, PODXL, SPHK1, TF, UGCG
Column: 13023_2025_3784_MOESM2_ESM.xlsx-S7-Supplementary_Table_7_MR_results_of_validation

Paper: PMC12153161
